Paper: PMC13597461
Gene lists read by software from the paper's tables and supplementary files (Rummagene). Names were converted to human gene symbols, whatever the organism studied; row order is not kept.

Column: DataSheet1.docx-1-Table_S2_Gene-specific_primers_for_RT-qPCR_validation
Genes (8): C1QC CD74 DRAM1 FABP7 FTH1 GPX1 MMP13 PRDX5
